Gene lists read by software from the paper's tables and supplementary files (Rummagene). Names were converted to human gene symbols, whatever the organism studied; row order is not kept.

Genes (146): POLR3A, ERBB4, FBXO7, PSEN1, TNIP1, EXOSC3, CHCHD10, RTN2, CAMTA1, PNPLA6, ZFYVE27, ZFYVE26, STUB1, GJC2, CNTN6, FA2H, SMN1, SCFD1, MATR3, MARS1, AP5Z1, AMPD2, REEP1, ATP2B4, TGM6, CCT5, CYP2U1, CCNF, ARL6IP1, KIF1A, CDH22, HNRNPA2B1, VPS37A, FLRT1, UBQLN2, C19orf12, KLC2, CPT1C, TFG, OPTN, DSTYK, ATXN2, SPG7, USP8, ANXA11, NIPA1, EPHA4, KIF5A, SAMHD1, TECPR2, GPT2, SETX, GAD1, ERLIN2, SACS, SQSTM1, IFIH1, NEK1, GRID2, ATL1, HSPD1, MARS2, MTRFR, PFN1, SPART, TUBA4A, GPX3, CYP7B1, KIF1C, GJA1, AP4S1, ALS2, OPA3, FUS, AP4M1, DNMT3A, HFE, ENAH, SOD1, C9orf72, RAB3GAP2, DCTN1, SPG11, VCP, ERLIN1, CSNK1G3, BSCL2, AFG3L2, SLC33A1, UNC13A, GLE1, CFAP410, REEP2, SS18L1, TARDBP, ARHGEF28, PQBP1, ARSI, ATXN1, ATP13A2, WDR48, DNAJC7, BICD2, MAG, SPG21, B4GALNT1, GBA2, MTPAP, VAMP1, ALDH18A1, TBK1, SPAST, DAO, NT5C2, DDHD1, AP4B1, ENTPD1, ABCD1, PGAP1, AP4E1, DDHD2, SLC25A15, IBA57, CRYM, SARM1, LMNB1, L1CAM, ELOVL4, HACE1, FARS2, ANG, CAPN1, CHMP2B, SLC16A2, KANK1, UCHL1, FIG4, ADD3, WASHC5, VAPB, KCNA2, PLP1, ZFR, PLA2G6, HNRNPA1, CX3CR1
Column: 40035_2025_516_MOESM2_ESM.xlsx-TableS1b_ALS_HSP_genes-Unnamed_1; 40035_2025_516_MOESM2_ESM.xlsx-TableS1b_ALS_HSP_genes-Unnamed_7

Genes (52): ZFYVE26, DNAJC7, REEP2, ARL6IP1, SPAST, ENTPD1, ATXN1, FUS, CYP7B1, MAG, GAD1, AFG3L2, CDH22, C19orf12, KIF5A, HNRNPA1, CHCHD10, NIPA1, GJC2, DDHD2, ATP13A2, REEP1, TGM6, SCFD1, AP5Z1, ABCD1, DDHD1, CYP2U1, EPHA4, VAMP1, ANXA11, HSPD1, SPG7, CFAP410, ALS2, MTPAP, TECPR2, KANK1, IBA57, HNRNPA2B1, AP4B1, SPART, RTN2, ADD3, VPS37A, UCHL1, GBA2, MATR3, OPTN, FARS2, FIG4, TUBA4A
Column: 40035_2025_516_MOESM2_ESM.xlsx-TableS1b_ALS_HSP_genes-Unnamed_3

Genes (566): SGCA, HNRNPH1, COL19A1, RARS1, APEX1, C19orf12, SIGMAR1, MATR3, HSPB8, HNRNPD, SORL1, SGCZ, PLCD1, TSC1, SH3TC2, BCL11B, RTN2, IFT74, WDR48, TMEM106B, FKRP, ATP2B3, CHAT, PON2, DISC1, PSEN2, MAP2, KLC2, KIAA1755, EIF4E1B, GPT2, GSN, DTNB, PLEKHG5, PPARGC1B, AK9, LBP, BCL6, SS18L1, ARHGEF10, FEZF2, CYP2U1, TRRAP, SNTG2, DNAH10, DSTYK, SGCB, SACS, DPP6, ERBB4, DYSF, METTL22, TMED9, NEFH, MYOT, FAF2, RINL, SETBP1, TARDBP, ZNF74, TUBA1A, VAPB, TRPM2, HSPD1, DNMT1, FOXN3, CCDC81, SNX7, FLNC, DENND2C, CCS, ATP8B3, BSCL2, CFAP54, MRPL40, SOD1, NOP56, ATXN7, SNX15, SNCB, GAD1, RBM15, HARS2, NME8, FA2H, CACNA1H, ELOVL5, CDH2, APOE, REEP1, EPRS1, CYP2D6, FUS, WASHC5, HNRNPDL, ADGRB2, ABCA2, FAM117B, DNAJC7, IGHMBP2, FGD6, GLT8D1, POSTN, EWSR1, KIFAP3, ITPR2, UBAP1, OPTN, EXOSC3, GDAP1, VRK1, CDK5, MIB1, MTRFR, HSPA4, SPTAN1, EPHA4, ACBD5, EEF1G, ZFYVE26, CSNK1G3, PLIN3, DYNC1H1, ITM2B, CHRNA3, CX3CR1, TAF15, IFNK, TPPP, ATN1, DIAPH3, HFE, NSD1, UBQLN4, AP4E1, ELOVL4, SSPN, SNTG1, B4GALT6, GRSF1, TTBK2, RS1, FIG4, CDK1, MAP4K5, HNRNPUL1, RBM8A, CDH22, APP, ODR4, FN1, SMCR8, P4HB, GLI3, GALC, ALDH3A2, CACNA1A, PLD3, UTRN, GARS1, GRID2, CHCHD2, FARS2, LZTS3, SPG7, SNTB2, LRRK2, SYNE1, DAG1, PSEN1, KIF13B, AARS2, PON3, CFAP410, HNRNPU, TH, LIF, AAAS, DNAH9, RBM45, VPS53, HTT, MYO3B, CCT5, DNAH2, ZNF512B, PECAM1, RARS2, ATXN10, DHFR, RPS27A, ANAPC7, TFG, RTN1, GJB1, VPS54, SLC16A2, ATP2B4, SRR, NLRC5, TMEM252, CHMP2B, FGF14, FOXA1, CCNF, GTF3C2, SNAI1, ZFR, MARS2, CNGA4, AKR1C3, SETX, RAMP3, OPA3, NT5C1A, PCYT2, LIPC, HARS1, NOTCH3, RAB38, AMPD2, MBP, ATAD3A, RAB3GAP2, TBK1, HNRNPA2B1, CEP63, CYLD, AP4B1, SARM1, WDR6, NIPA1, SORT1, SUSD1, DNAH8, SPTBN2, SGCG, ENTPD1, CD33, SPTB, TSPO, SMN1, PRKN, REEP2, VCL, PRNP, WDR41, STK36, FCER1A, MARS1, NOTCH2NLC, HDAC10, ANG, MAOB, EFEMP1, MORC2, STUB1, UBQLN1, PON1, RAVER1, KATNB1, FBXO7, RNASE2, NPC1, LUM, DMD, TUBA4A, LAMA2, MT-ATP6, VPS28, RBM15B, TF, ERLIN2, CHMP1B, CAPN1, SOD2, PVR, ATL2, CHRNA4, LRP10, TIA1, CHCHD10, AGT, SRPK2, UNC13A, TTN, ATL1, TRPM7, AP5Z1, KANK1, SCN7A, GFAP, DAO, SERAC1, TBX1, NAIP, SGCD, DRP2, PIP4K2C, ARHGEF2, CACNA1G, PLP1, CSF1R, OR1L6, HSPE1, HSPB1, MACROD1, C9orf72, GBA2, B4GALNT1, PARK7, BEAN1, OMA1, CRHR1, EMD, PFN1, SLC33A1, AP4S1, SLC1A3, VAMP1, MAPT, MME, PLEC, VCP, MFN2, DARS2, PI4K2A, SLC39A11, CCDC50, TECPR2, PSMB7, ELP3, AGPAT2, TUBB4A, CDH1, VEGFA, CYP7B1, HNRNPH2, YARS1, RNF170, SAMHD1, FKTN, AFG3L2, PINK1, SNTA1, TCAP, ATM, DNAJB2, KARS1, MYO1A, ARL2, CAPZA1, PAX7, SNCA, LONP1, MTPAP, CARS1, DCTN1, MARCHF4, ARHGAP9, POLG, RBM12, STH, CATSPERT, SQSTM1, EPB41L1, PDYN, GRN, CAPN3, RBMS1, AARS1, TRPV4, AIRE, SPAG8, RAB25, ZFP64, CRIM1, CAV3, YWHAQ, CHRM1, MTHFR, COQ2, SERPINA10, NTM, DBH, FMR1, PRKAR1B, PDIA3, HENMT1, CNTN6, VDR, MFSD8, USP8, PRPH, SPG11, RBMS2, ADAR, SPART, CST3, KLC4, TREM2, GJC2, CYP27A1, GAN, GNE, LIMD1, THSD7B, SYT9, WASHC4, PRKCG, CDH13, SV2A, ANXA11, KATNA1, DRD2, APBB2, ALAD, CDH5, ATP13A2, SOX5, KMT2C, MCOLN1, RNASE4, F12, TBP, VPS37A, DTNA, CNOT1, DNAJB6, MADD, KIF1A, CCDC40, SPAST, PLA2G6, ATXN2, MAPK8, HNRNPA1, RAPGEF2, GPT, ATP7A, HNRNPC, XRCC6, ODAD2, SMN2, KDR, DDHD2, UBQLN2, SPG21, PNPLA6, MMP9, HEXA, SNTB1, PLA2G4C, RAB8A, CNTF, SRCAP, ERLIN1, CNTN4, PCP4, SLC1A2, EZR, CLPP, MAP2K4, DOC2B, SLC6A3, CRYM, OGG1, AP4M1, GRIA2, SLC2A1, ARL6IP1, ADD3, DNAJC13, DPYSL3, KY, IBA57, MOB3B, GBE1, NT5C2, ATL3, TYROBP, L1CAM, ATXN3, SMAD2, LMNA, SNCG, FLRT1, KIF5A, NEK1, TGM6, INCA1, DDR2, SND1, ATXN1, CPT1C, CLEC4C, ARPP21, KBTBD13, SLC25A15, GRB14, POLR3A, TMEM240, TRIM32, YARS2, ZFYVE27, AR, GLE1, LARS2, SELL, GDNF, PPP2R2B, MTHFSD, DPY30, SBF2, PQBP1, MAG, LOX, TRPC3, ABCD1, KIF1C, AP5S1, GTF2H4, SGCE, ALS2, TRNAU1AP, HACE1, GORASP1, AP5B1, CHGB, BICD2, AIF1L, ARHGEF28, EPHB1, MPO, ALDH18A1, ARHGAP33, CTSF, TAF1L, RNF19A, DNM1L, SEMA6A, PGAP1, S100A4, FGGY, NETO1, BMPR2, IFIH1, EHMT1, DDHD1, SERPINA3, RBM4B, ZNF746, KCND3, GJA1, RAB9B, KCNA2, ARSI, USH2A, RAB39B, NEFL, UCHL1, RBM12B, GLUD1, PNPO, SPPL2C, LMNB1
Column: 40035_2025_516_MOESM2_ESM.xlsx-TableS1c_MND_genes-Unnamed_1

Genes (567): LBP, ENTPD1, GBA2, MARS2, LIPC, MAP2K4, UBQLN1, RAB9B, SEMA6A, RBM8A, OPA3, CST3, ITM2B, DPYSL3, YARS1, FEZF2, KIF13B, CNOT1, PLD3, KANK1, DNAH8, C19orf12, DARS2, AP5S1, SPTAN1, RTN1, SGCE, RAVER1, CNTN6, GBE1, DCTN1, YWHAQ, HNRNPC, STH, DIAPH3, VPS53, RBM45, DPY30, LRRK2, EPHA4, IFNK, GLUD1, SPG21, MACROD1, FGD6, DYNC1H1, TAF1L, CHMP2B, MIB1, LOX, SNAI1, TAF15, CHRNA4, SMCR8, CFAP410, CRIM1, FARS2, VCP, TFG, TMEM106B, CEP63, GPT, AP4M1, ARSI, FOXA1, UNC13A, SPART, SLC6A3, SNTB2, MAG, CHRM1, STUB1, SNCA, AIF1L, SIGMAR1, AP4E1, DNMT1, ERLIN1, MYOT, TSPO, ATXN1, NOTCH2NLC, APEX1, PI4K2A, CYP2D6, TUBA4A, NT5C1A, TUBA1A, NLRC5, ALDH3A2, CACNA1G, CAPN3, APP, ATP7A, ATXN10, HNRNPUL1, RAB25, DSTYK, LARS2, KLC4, MATR3, MAP4K5, REEP2, PAX7, TRPM2, CDH22, ATN1, OPTN, CNGA4, GRN, KIF1A, SERPINA3, LRP10, GTF3C2, MRPL40, GFAP, EIF4E1B, FUS, ZFP64, PSMB7, SRPK2, KIAA1755, SGCG, FKRP, HSPD1, HFE, VPS37A, PLA2G4C, TARDBP, HNRNPD, FKTN, SRR, PECAM1, SMAD2, CCDC40, AP5Z1, GNE, ABCD1, GAD1, ADD3, GJB1, DAG1, ELOVL5, ABCA2, CDH13, KIFAP3, RAB38, RNASE4, DNAJC7, NSD1, AP4S1, SV2A, RAB39B, CX3CR1, ARHGAP9, AGPAT2, SORT1, NME8, FLRT1, XRCC6, B4GALNT1, GJC2, ZFYVE26, GPT2, SNCG, PLIN3, SNTG2, DBH, CCNF, CAPZA1, ATAD3A, EMD, TGM6, GDAP1, SOX5, MAPT, CCDC50, SYNE1, ERBB4, ADGRB2, EPHB1, MT-ATP6, PON1, ZNF512B, RAB3GAP2, GDNF, PLP1, KIF5A, POLR3A, SS18L1, SCN7A, DNAJB6, DHFR, FN1, LMNB1, HDAC10, LIMD1, ATP8B3, AP5B1, SNCB, TECPR2, GRIA2, NEFL, HNRNPU, FOXN3, SPAG8, RINL, INCA1, EPRS1, SLC25A15, FMR1, CYP7B1, GJA1, GLT8D1, KCND3, PRKAR1B, ATP13A2, B4GALT6, TMEM252, HSPE1, COL19A1, GSN, MORC2, REEP1, FGGY, TRPC3, SLC2A1, HNRNPDL, L1CAM, KATNA1, MAP2, WASHC5, EPB41L1, P4HB, BCL6, MARS1, ITPR1, APBB2, WDR41, DNAH9, VDR, FAF2, TYROBP, RBM15, TMEM240, ARPP21, MFN2, MBP, SMN1, ODAD2, CACNA1H, TRNAU1AP, ODR4, MCOLN1, POLG, MTHFSD, PSEN1, ZFR, SUSD1, GRB14, TCAP, SH3TC2, ATP2B3, DISC1, KMT2C, CFAP54, USP8, RAB8A, IFIH1, OGG1, DENND2C, CDH2, TF, GLI3, IGHMBP2, CRYM, BMPR2, EFEMP1, CYLD, METTL22, ATM, EXOSC3, USH2A, ELOVL4, PRPH, BICD2, CDH5, AAAS, CHRNA3, S100A4, MFSD8, CPT1C, CCS, RAPGEF2, CHMP1B, SERAC1, GTF2H4, TBK1, RBM15B, ERLIN2, LIF, PQBP1, PON3, ATXN3, HEXA, ALDH18A1, CLEC4C, CAPN1, MYO3B, ATL3, SLC1A3, CYP2U1, SNTG1, DOC2B, CDH1, ARHGAP33, SORL1, KY, PGAP1, TUBB4A, ALS2, PDIA3, SOD2, LONP1, CRHR1, DTNB, BCL11B, RBMS1, SPAST, CHCHD10, ZNF74, HACE1, FAM117B, CD33, MPO, CSF1R, LAMA2, CNTN4, NIPA1, CHCHD2, WDR48, RBM4B, AKR1C3, PLCD1, CACNA1A, HNRNPA2B1, SGCZ, NOTCH3, RNASE2, CCDC81, SMN2, ATXN2, DAO, PCP4, AARS2, CATSPERT, STK36, SPG11, SARM1, PPP2R2B, UBAP1, YARS2, PARK7, SETBP1, SNX7, SRCAP, KCNA2, PLEC, FA2H, NETO1, RBM12B, SBF2, EHMT1, IBA57, APOE, TRPV4, RNF170, DNAH10, SQSTM1, GAN, PLEKHG5, C9orf72, HENMT1, ARHGEF2, SGCD, SLC33A1, GORASP1, DNAJC13, RPS27A, LZTS3, AARS1, VPS54, TPPP, HNRNPH2, AR, CYP27A1, FLNC, SNTA1, PSEN2, WASHC4, GRID2, DDHD2, CNTF, RARS2, TTBK2, LUM, VPS28, AP4B1, CDK1, SPTB, UCHL1, ATXN7, HSPB8, HNRNPH1, HTT, PNPLA6, AIRE, SELL, RS1, COQ2, TTN, SPG7, PDYN, VEGFA, ARL6IP1, PVR, MAOB, ARHGEF28, CHGB, TSC1, ARL2, DMD, DTNA, ANG, HSPA4, ANXA11, BSCL2, ZFYVE27, PINK1, DPP6, FBXO7, SAMHD1, TRPM7, ARHGEF10, KATNB1, PRNP, VAPB, EWSR1, AGT, IFT74, SETX, DNM1L, DNAH2, OMA1, CHAT, TREM2, HSPB1, WDR6, F12, TRRAP, SGCA, FGF14, CTSF, TMED9, POSTN, ALAD, VCL, HNRNPA1, SLC39A11, MAPK8, ATL2, SLC16A2, SND1, AMPD2, AFG3L2, ZNF746, HARS1, CARS1, RBMS2, MOB3B, ELP3, VAMP1, HARS2, PON2, FCER1A, ADAR, ANAPC7, NT5C2, KLC2, CCT5, SGCB, NTM, KBTBD13, MMP9, NEFH, SNX15, PCYT2, SPPL2C, SACS, DRD2, NOP56, TBX1, RARS1, DDR2, PRKN, EZR, RNF19A, GALC, SNTB1, VRK1, ATP2B4, MARCHF4, MADD, RBM12, UTRN, BEAN1, KARS1, NPC1, GLE1, PIP4K2C, TRIM32, RAMP3, CDK5, CAV3, MTHFR, SLC1A2, SYT9, PFN1, PNPO, NAIP, CSNK1G3, FIG4, DYSF, ITPR2, UBQLN2, ACBD5, MTRFR, AK9, NEK1, MYO1A, TH, SERPINA10, GRSF1, TBP, PPARGC1B, KIF1C, DNAJB2, THSD7B, LMNA, SPTBN2, KDR, UBQLN4, SSPN, TIA1, MTPAP, SOD1, DDHD1, CLPP, OR1L6, DRP2, PRKCG, RTN2, GARS1, EEF1G, PLA2G6, MME, ATL1
Column: 40035_2025_516_MOESM2_ESM.xlsx-TableS1c_MND_genes-Unnamed_3

Genes (28): AP5Z1, WASHC5, SOD1, CFAP410, SPG11, DNAJC7, REEP1, NIPA1, GRID2, ALDH18A1, ATL1, KIF5A, TARDBP, PNPLA6, TBK1, SPAST, SETX, DSTYK, PSEN1, SQSTM1, SPG7, NEK1, OPTN, ANXA11, CYP2U1, FUS, CYP7B1, VCP
Column: 40035_2025_516_MOESM3_ESM.xlsx-TableS2b_pathogenic_URVs-Unnamed_12

Genes (53): CNTN6, GBA2, IBA57, KANK1, TUBA4A, PLA2G6, ATP13A2, ATXN1, TBK1, CAMTA1, FIG4, ATXN2, FA2H, GRID2, PNPLA6, IFIH1, DDHD2, ENAH, AP4S1, POLR3A, STUB1, PGAP1, ANG, AMPD2, NEK1, MAG, SPG11, SLC25A15, ALS2, KIF1C, SS18L1, UCHL1, RAB3GAP2, ARL6IP1, AP4B1, SACS, EXOSC3, CYP7B1, UBQLN2, ZFYVE26, ARHGEF28, B4GALNT1, SLC16A2, SPG7, MARS2, SLC33A1, ERLIN2, CSNK1G3, ALDH18A1, FARS2, ENTPD1, SOD1, CYP2U1
Column: 40035_2025_516_MOESM3_ESM.xlsx-TableS2c_predicted_DM_URVs-Unnamed_12

Genes (102): REEP2, AP4M1, CYP2U1, PNPLA6, KLC2, CAPN1, ERLIN1, GBA2, TBK1, SPAST, SLC33A1, SPG11, CSNK1G3, FUS, CX3CR1, AMPD2, SPART, RTN2, CHCHD10, DDHD1, GLE1, TNIP1, ATL1, CCT5, NT5C2, IBA57, ANXA11, EPHA4, RAB3GAP2, ALS2, LMNB1, VPS37A, REEP1, ZFYVE27, C9orf72, ZFR, ATXN1, USP8, KIF1C, SPG21, SQSTM1, MAG, CHMP2B, CNTN6, ZFYVE26, CDH22, C19orf12, B4GALNT1, MTRFR, CYP7B1, HNRNPA1, TARDBP, SCFD1, GJC2, AP4E1, ARHGEF28, AP5Z1, KIF5A, SS18L1, ANG, ARL6IP1, PFN1, DDHD2, CFAP410, ALDH18A1, TECPR2, DAO, FARS2, HFE, AP4S1, UCHL1, PGAP1, NEK1, ERBB4, CRYM, SOD1, WDR48, SARM1, ERLIN2, ENTPD1, WASHC5, ATP13A2, VAPB, SPG7, ATXN2, DSTYK, GRID2, OPTN, UNC13A, FA2H, CCNF, GPX3, TUBA4A, CPT1C, HSPD1, DNAJC7, NIPA1, FIG4, TFG, KIF1A, AP4B1, VCP
Column: 40035_2025_516_MOESM4_ESM.xlsx-S3a_fALS-Unnamed_1; 40035_2025_516_MOESM4_ESM.xlsx-S3b_sALS-Unnamed_1; 40035_2025_516_MOESM4_ESM.xlsx-S3c_fHSP-Unnamed_1; 40035_2025_516_MOESM4_ESM.xlsx-S3d_sHSP-Unnamed_1

Genes (11): PFN1, TUBA4A, ARL6IP1, AP4M1, NEK1, SOD1, TARDBP, DNAJC7, AP1S1, SPART, CPT1C
Column: 40035_2025_516_MOESM4_ESM.xlsx-S3e_AnswerALS-Table_S3e_Burden_test_of_ultra_rare_variants_in_known_ALS_and_HSP_genes_for_ALS_patients_in_AnswerALS_cohort_with_AllOfUs_control_using_CoCoRV

Genes (8): DNAJC7, VCP, SOD1, PNPLA6, ARL6IP1, TARDBP, NEK1, OPTN
Column: 40035_2025_516_MOESM4_ESM.xlsx-S3f_PGB_AnswerALS-Table_S3f_Meta-analysis_for_ALS_patients_in_CReATe_PGB_and_Answer_ALS_cohort

Genes (297): TXNDC11, ZNF654, AVIL, TENM4, SEMA4F, GRIK1, SLCO4A1, SEMA3D, MARCHF3, ACSM3, ALX3, BRAT1, CLBA1, RRP8, ORMDL1, SEMA4C, FUS, RAB7A, FAM13B, SLC6A15, CDCA3, CPZ, THAP9, KLHDC4, IL3, SCG2, MYCBPAP, TNFSF18, IL20, SMO, TTC7A, WLS, TMPRSS4, DMGDH, CASP14, ADGRL3, MSRA, SPATC1, FAM194C, DHRS12, SSH3, NEU3, TSPAN8, AGTR1, NDUFS7, SLC2A7, CENPK, VCL, MICOS10, DMAC2, HPX, PNMA1, RDH13, MCM3, HTR5A, SERPING1, TIMM50, SETD4, CAPRIN1, MRPS22, CDON, MR1, GRM7, LY6E, COMMD1, JMJD7, DNAH2, LIFR, OR7G3, FCMR, ARHGAP18, PFKL, KANK1, PRIMPOL, MPZ, THOC6, DHODH, TRAPPC1, GDAP1, BPIFA2, RALGAPB, OR8B4, NQO1, ECHDC3, HELLS, DDX20, DOCK2, CEP152, CTRC, FN1, CA2, ADCYAP1R1, CUL9, WDR38, ARHGEF15, FUT8, PHYHD1, CENPO, RHOBTB3, CIMIP4, MAP3K20, GIPR, IARS1, CCDC198, B3GNT4, KMT2C, OR1N2, CRACR2A, EGFR, CNTNAP4, CASS4, RBP7, SOD1, DUOX1, TCN1, CRYBA4, UBD, PISD, PDE1C, FAAH, OR6N1, SPATA17, IQCH, SGO1, SCNN1B, THAP8, EPHA5, TVP23C, AP5Z1, TMEM52B, RANGAP1, RASGRP2, EVI2B, PTPRC, MYL7, LAMA5, ATIC, SKIDA1, SLC22A13, SEMA3A, ZNF106, ZFTRAF1, FCAR, TTK, FARSB, SCARB1, RNF216, MICU1, ATP8B2, IL10RA, CIDEB, RRP15, CNKSR1, DBH, DNM1L, NF1, FAT1, TREX1, GPAT3, PLPP7, MMS22L, GDF6, HNMT, IFI35, NRAS, ZNF880, TBK1, SEC14L4, CIROZ, BMP1, MOGAT1, NEK1, PRAM1, NUPR1, ARSG, PITX2, ZFHX4, IRAK3, RELT, AGPAT2, RNF182, GBP4, FLT4, FSIP1, ZYX, TMCO4, NEO1, HMOX2, PACRGL, LDAF1, COQ3, MYBL2, MPL, KLHL8, AKT3, FNIP2, ZNF233, CYP3A43, PIDD1, DBNL, GLI2, SDHAF4, PEX6, SPG7, IVL, GRHPR, SMC5, SLC1A1, ADAM15, KIF20B, GINS1, TXNDC12, INTU, KCNN3, TTC19, LRCH3, ADSL, ESYT2, SAG, ZNF10, ZFYVE19, CRB1, ARHGAP15, SLC25A42, THBS3, PTPRD, NUP43, OR52A5, GRHL1, GPX7, DNAJC7, SASS6, DAOA, C2orf42, R3HDM1, CTF1, TCP11L2, GABRB2, AP2A2, ARID4B, ZNF236, C4orf51, PHLDB1, SLC22A5, TP53BP2, CNTLN, CRYBB2, SMYD3, BEST3, LPIN1, CATSPER4, MRPL52, MYH15, ZNF649, NT5DC3, GRAP2, LRRC27, ARMC3, PMEL, ATP10D, KAT6B, FFAR1, LGALSL, PTCH2, ITGB2, RTKN, GSS, ARHGAP31, MYBPC3, CFAP52, INVS, SIMC1, RPUSD3, WBP2NL, MSH5, PCOLCE, HIVEP1, PPP1R13L, KREMEN2, TCF3, ENTPD7, MANSC1, AP4S1, CBR3, TRIM17, ENTPD4, RPUSD2, ZBTB38, MYOM3, DNASE1, P4HA1, MADD, ATRNL1, OR51Q1, DYNC1I1, ARMC2, OR10G3
Column: 40035_2025_516_MOESM4_ESM.xlsx-S3g_ALSdb_NFE-Unnamed_1

Genes (9): DNAJC7, SOD1, NEK1, B4GALNT1, ARHGEF28, FUS, AP4S1, GLE1, TBK1
Column: 40035_2025_516_MOESM4_ESM.xlsx-S3h_ALSdb_ProjectMine-Table_S3h_Meta-analysis_for_ALS_patients_in_ALSdb_and_ProjectMINE

Paper: PMC12570777
